Paper: PMC6548469
Gene lists read by software from the paper's tables and supplementary files (Rummagene). Names were converted to human gene symbols, whatever the organism studied; row order is not kept.

Column: v1.xml-Table_1-DRA_Cat_a
Genes (6): C2, C3, C4A, C5, C6, C7
